Source: Rummagene, which extracts columns of genes from supplementary tables. Genes are given as human symbols even where the study used another organism, and not in the table's order.

Genes (5): GAPDH, IGFN1, LARGE2, PHLDA1, SH2D5
Column: 12964_2025_2624_MOESM1_ESM.docx-1-Table_S2_qPCR_primers

Paper: PMC12860133
